Gene lists read by software from the paper's tables and supplementary files (Rummagene). Names were converted to human gene symbols, whatever the organism studied; row order is not kept.

Genes (9): ALPL, ATP6V0D2, SPP1, COL1A1, BGLAP, CTSK, NFATC1, RUNX2, TNFSF11
Column: mmc1.docx-0-Genes

Paper: PMC13545383
